Gene lists read by software from the paper's tables and supplementary files (Rummagene). Names were converted to human gene symbols, whatever the organism studied; row order is not kept.

Genes (19): RPS5, RPS18, FAU, HTR1E, RPS26, RPS27, RPS19, PSMD1, RPS15, RPS24, RPS28, RPS29, RPS17, RPS13, RPS23, RPS21, RPS16, RPS25, RPS20
Column: 13011_2025_640_MOESM1_ESM.docx-1-

Paper: PMC11895193
